Paper: PMC9531413
Source: Rummagene, which extracts columns of genes from supplementary tables. Genes are given as human symbols even where the study used another organism, and not in the table's order.

Column: 40813_2022_284_MOESM4_ESM.xlsx-Spanish_Farms-Table_S4_characteristics_of_the_30_Spanish_Farms_included_in_this_study
Caption: PCV-2 vaccination schedules of the farms is included in Additional files 1, 2, 3, **4**  Additional file 4. Table S4. Characteristics of the 30 Spanish Farms included in this study
Genes (16): FAU, RPS13, RPS15, RPS16, RPS17, RPS18, RPS19, RPS20, RPS21, RPS23, RPS24, RPS25, RPS26, RPS27, RPS28, RPS29
